Paper: PMC6858662
Gene lists read by software from the paper's tables and supplementary files (Rummagene). Names were converted to human gene symbols, whatever the organism studied; row order is not kept.

Column: 12935_2019_Article_1024.nxml--Gene_name; 12935_2019_Article_1024.nxml--Ensemble_ID
Caption: We screened a panel of 24 TFs that were associated with OS (P < 0.0**1**)  Six TFs that were significantly correlated with overall survival in HNSCC patientsENSG00000105991ENSG00000143995ENSG00000273706ENSG00000182983ENSG00000120068ENSG00000011590
Genes (6): LHX1, HOXB8, HOXA1, MEIS1, ZBTB32, ZNF662
